Gene lists read by software from the paper's tables and supplementary files (Rummagene). Names were converted to human gene symbols, whatever the organism studied; row order is not kept.

Genes (68): PITPNM2, MAP9, ACTA2, CACNA2D2, TOX, STRBP, PLEKHB1, TCEAL1, CASP10, TJP2, EML4, KANSL1L, AIG1, DNAI3, TREML4, ZBTB46, DHRS3, EPHB4, RASGRF2, GPA33, SETBP1, PDLIM1, VCAM1, SMIM3, FTH1, NOTCH1, GFOD1, NEO1, SPON2, BEX2, LMNB1, TPTEP2-CSNK1E, USP53, PIF1, CYTH3, ZCCHC14, CSF1, LONRF3, IL7R, IL5RA, TOX2, MPP7, TTC39C, NAB1, FADS1, SSBP2, ABCC1, ABTB3, TNFRSF9, JAM3, TCEAL3, STX3, SLC39A8, RIN3, PLCB1, PLK2, TMEM273, PDE3B, SORBS3, AGAP1, TIGIT, KCNK6, ROBO3, DNAJC6, ZNF219, SPRY2, GFPT2, MID2
Column: 12032_2026_3528_MOESM1_ESM.xlsx-S1-symbol; 12032_2026_3528_MOESM1_ESM.xlsx-S3-symbol; 12032_2026_3528_MOESM1_ESM.xlsx-S4-symbol

Genes (68): ZNF219, FADS1, TCEAL3, KCNK6, PLK2, TOX, NAB1, TPTEP2-CSNK1E, RASGRF2, PLEKHB1, TPRG1, CASP10, ROBO3, PDLIM1, BEX2, LONRF3, DNAJC6, LPAR3, JAM3, CYTH3, SSBP2, MID2, CSF1, GFOD1, IL7R, AGAP1, USP53, RIN3, TMEM273, FTH1, SETBP1, TOX2, PDE3B, ZBTB46, EML5, ACTA2, MPP7, TNFRSF9, NEO1, SLC39A8, EPHX4, IL5RA, GFPT2, AIG1, STX3, KANSL1L, DHRS3, TCEAL1, SMIM3, TJP2, MAP9, DNAI3, TIGIT, NOTCH1, ABTB3, ZCCHC14, PLCB1, TTC39C, PITPNM2, GPA33, SORBS3, SPON2, CACNA2D2, PIF1, STRBP, VCAM1, SPRY2, ABCC1
Column: 12032_2026_3528_MOESM1_ESM.xlsx-S3-gene; 12032_2026_3528_MOESM1_ESM.xlsx-S4-ensembl_gene_id; 12032_2026_3528_MOESM1_ESM.xlsx-S9-gene; 12032_2026_3528_MOESM1_ESM.xlsx-S9-symbol

Genes (16): FBXW7, ZNF554, ANXA7, TPR, AKAP8, SYPL1, PXMP2, ISOC1, ZNF610, LIN28A, APP, MBNL1, WDR7, PDLIM1, STAP2, PCDHA10
Column: 12032_2026_3528_MOESM1_ESM.xlsx-S5-pert_iname

Paper: PMC13793317
